Paper: PMC9808626
Gene lists read by software from the paper's tables and supplementary files (Rummagene). Names were converted to human gene symbols, whatever the organism studied; row order is not kept.

Column: supp_gr.277080.122_Supplemental_Tables.xlsx-TableS4-Unnamed_10
Caption: Supplemental Material
Genes (9): DIRAS3, KCNK9, ABCA1, DLX5, AMPD3, FAM50B, ANKRD11, GNAS, L3MBTL1
